Gene lists read by software from the paper's tables and supplementary files (Rummagene). Names were converted to human gene symbols, whatever the organism studied; row order is not kept.

Genes (21): RACK1, RPL15, RPL18A, RPL19, RPL22, RPL29, RPL30, RPL31, RPL34, RPL35A, RPL37, RPL37A, RPL38, RPL39, RPL7A, RPS21, RPS26, RPS27, RPS27A, RPS3A, RPS6
Column: ijms-25-08806.nxml-Table_2-Specific_Ribosomal_Protein

Genes (19): FAU, RPL13, RPL14, RPL18, RPL21, RPL24, RPL27, RPL32, RPL36, RPL41, RPL6, RPS10, RPS12, RPS19, RPS24, RPS25, RPS28, RPS7, RPS8
Column: ijms-25-08806.nxml-Table_2-Specific_Ribosomal_Protein_1

Genes (9): RPL15, RPL21, RPL24, RPL31, RPL35A, RPS17, RPS3A, RPS4X, RPS8
Column: ijms-25-08806.nxml-Table_3-Eukarya

Paper: PMC11354259
